Source: Rummagene, which extracts columns of genes from supplementary tables. Genes are given as human symbols even where the study used another organism, and not in the table's order.

Genes (52): PHOX2B, BUB1B, MERTK, NSD2, IKBKE, SRC, LIG3, HUWE1, MYD88, GSTM1, ALDH2, CREBBP, ARID1B, TFG, ERCC5, RAD51C, SMAD4, IRS1, H2BC5, STK11, CUL4A, EPHA7, KEAP1, DYNC2H1, RET, XPA, PTPRD, FANCG, GGH, PARP2, FGFR3, PREX2, RUNX1, MAP3K13, CDKN2B, FOXP1, CCND2, BCL2, PIM1, BMPR1A, SNCAIP, EXT2, TSHR, DAXX, AURKA, CDC73, MST1R, FGF10, SERPINB4, H3C13, NOTCH1, TNFRSF14
Column: DataSheet_1.docx-0-A2M
Caption: at an average depth of 1000X with a panel of 539 cancer-related genes ( **Supplementary**)  Click here for additional data file

Genes (53): H3C1, TGFBR1, MTAP, CDKN2C, PRKAR1A, PIGR, FANCI, PLCG2, SRSF2, BRAF, SETD2, EZH2, MAPK1, EED, NBN, IRS2, XPC, ERG, TNFSF11, LMO1, H3-4, CDH1, GLI1, CXCR4, TYMS, DDR1, NSD3, CCND3, CRKL, KEL, LRMDA, FGF12, RAD51D, FGFR4, NUP93, PARP3, SMARCA1, SUFU, ID3, PTPRO, ARID2, FUBP1, EPHB1, IKZF1, SOCS1, AURKB, RXRA, GSTP1, ALK, NOTCH2, MET, RHEB, BCL2L1
Column: DataSheet_1.docx-0-ABCB1
Caption: at an average depth of 1000X with a panel of 539 cancer-related genes ( **Supplementary**)  Click here for additional data file

Genes (53): FANCL, EZR, TYRO3, FYN, DDR2, QKI, MTHFR, NCOR1, BCL2L11, ERRFI1, SBDS, GSTT1, GNA11, SF3B1, PIK3C2B, TGFBR2, CCNE1, CRLF2, MAPK3, IDH1, EPHB4, FH, AXIN1, CEBPA, NOTCH3, MITF, H3C2, JAK1, PLK1, EMSY, CDK12, RHOA, RAD52, PRKCI, PAX5, LRP1B, CYLD, BRCA1, XPO1, EGFR, SOD2, CCN6, SMARCA2, IL6R, FGF14, ARID5B, STAG2, HLA-A, KIT, SUZ12, TOP1, ALOX12B, NUTM1
Column: DataSheet_1.docx-0-ABL1
Caption: at an average depth of 1000X with a panel of 539 cancer-related genes ( **Supplementary**)  Click here for additional data file

Genes (53): ASXL1, LTK, BCL2L2, HLA-B, H3C3, CALR, PBRM1, SYK, TOP2A, SMARCA4, AMER1, ABRAXAS1, FLCN, DHFR, XRCC1, ESR1, AXIN2, CYP17A1, PRKDC, MTOR, CDK4, MAX, GNA13, NF1, RICTOR, FZR1, ERBB2, CD274, THADA, U2AF1, MKNK1, PIK3C2G, WNT10A, P2RY8, H3-3A, CFH, FGF19, PMS1, JAK2, EML4, IL6ST, RAC1, SOS1, FAS, SDC4, BRCA2, STAT1, KLF4, NOTCH4, SGK1, IDH2, CSF1R, RAD54L
Column: DataSheet_1.docx-0-ACTL6A
Caption: at an average depth of 1000X with a panel of 539 cancer-related genes ( **Supplementary**)  Click here for additional data file

Genes (53): IFNGR1, APC, WNT10B, CARD11, BRD4, LYN, RAC2, PMS2, GNAQ, H3C4, FAT1, XRCC2, CYP19A1, JAK3, GABRA6, MUC16, TBX3, RNF43, ATG13, CFHR1, EP300, PIK3C3, TIPARP, IL7R, SDHA, SMARCB1, CD70, MLH1, NPM1, RAF1, NF2, PDCD1, TENT5C, FLT1, CDK6, H3-3B, ERBB3, ETV1, MCL1, PRSS1, TP53, DICER1, UGT1A1, HLA-C, SH2D1A, BCL6, CSF3R, FGF23, KLHL6, SOX17, PAK1, AXL, STAT2
Column: DataSheet_1.docx-0-ACTL6B
Caption: at an average depth of 1000X with a panel of 539 cancer-related genes ( **Supplementary**)  Click here for additional data file

Genes (53): RAD17, SDHAF2, PAK3, ATG2A, BCOR, H3-5, CYP2C19, PTCH1, CDK8, TCF7L2, STAT3, POLD1, KMT2A, MAF, EPAS1, MPL, PIK3CA, CASP8, JUN, MUTYH, NFE2L1, ERBB4, PDCD1LG2, YAP1, HLA-DQB1, TP63, ROS1, UMPS, CTCF, INHBA, MDM2, APLNR, SLC34A2, H3C6, FAT2, B2M, SOX2, WNT7B, BRD7, IFNGR2, NQO1, ETV4, RARA, SMARCC1, FLT3, DIS3, GATA1, FGF3, CD74, CHD4, FANCA, TMEM127, GNAS
Column: DataSheet_1.docx-0-ACVR1B
Caption: at an average depth of 1000X with a panel of 539 cancer-related genes ( **Supplementary**)  Click here for additional data file

Genes (53): PTEN, IGF1, MRE11, ATG7, GATA2, KMT2C, CBFB, SMARCC2, CTLA4, FAT3, STING1, TPMT, HDAC1, MDM4, PIK3CB, INPP4B, VEGFA, POLE, MYB, FGF4, PAK5, WRN, HNF1A, STAT4, GREM1, SDHB, RB1, ERCC1, SLCO1B1, EPCAM, TEK, PDE4D, FANCC, CDKN1A, BRIP1, H3C8, MAP2K1, FLT4, DNMT1, SOX9, ETV5, BAK1, AR, KDM5A, NRAS, CHEK1, YES1, NFE2L2, RAD21, BCORL1, RPS6KA3, CYP2C8, CD79A
Column: DataSheet_1.docx-0-ADH1B
Caption: at an average depth of 1000X with a panel of 539 cancer-related genes ( **Supplementary**)  Click here for additional data file

Genes (52): ARAF, PIK3CG, CBL, MAP2K2, PALB2, BTG1, ZNF217, FOXA1, BCR, GRIN2A, FGF6, KDM5C, NSD1, VHL, MSH2, SMARCD1, ERCC2, WT1, TMPRSS2, RAD50, MED12, KRAS, SPEN, IGF1R, DNMT3A, TRAF7, PPARG, SDHC, MYC, RBM10, PTK2, CYP2D6, GATA3, FAT4, NFKBIA, H3C10, STAT5A, TERT, ETV6, FANCD2, CTNNA1, BAP1, RPTOR, HDAC2, ATM, CD79B, PDGFRA, EPHA2, HNF1B, CHEK2, CDKN1B, INSR
Column: DataSheet_1.docx-0-AKT1
Caption: at an average depth of 1000X with a panel of 539 cancer-related genes ( **Supplementary**)  Click here for additional data file

Genes (53): H3C11, STAT5B, HRAS, TSC1, IRF2, CTNNB1, RECQL4, DOT1L, CYP2E1, SMARCE1, PIK3R1, MYCL, HGF, ZNF703, CIC, MAP2K4, SMAD2, ARFRP1, PDGFRB, IGF2, NT5C2, MSH3, EWSR1, FBXW7, NKX2-1, GRM3, PTPN11, PPP2R1A, KDM6A, ERCC3, SPOP, TNFAIP3, EPHA3, XIAP, ATR, RAD51, TET1, GATA4, SDHD, FOXL2, MEF2B, CBR3, BARD1, RRM1, FANCE, PRKN, BTG2, BIRC3, LATS1, CDA, VTCN1, FGFR1, CDKN1C
Column: DataSheet_1.docx-0-AKT2
Caption: at an average depth of 1000X with a panel of 539 cancer-related genes ( **Supplementary**)  Click here for additional data file

Genes (51): FGFR2, HSD3B1, H3C12, RSPO2, BTK, CCND1, MAP3K1, SMAD3, EPHA5, CIITA, PIK3R2, DAPK1, NTHL1, LATS2, BCL10, FOXO1, MSH6, ERCC4, SMO, CUL3, BLM, GSK3B, PRDM1, TNFRSF11A, STAT6, KDR, RAD51B, DPYD, PARP1, CDKN2A, TSC2, ATRX, IRF4, MEN1, GATA6, XIAP, MYCN, REL, FANCF, FGA, PDK1, TET2, SPTA1, ARID1A, CDC42, SERPINB3, EXT1, WAS, H1-2, PTPRB, NKX3-1
Column: DataSheet_1.docx-0-AKT3
Caption: at an average depth of 1000X with a panel of 539 cancer-related genes ( **Supplementary**)  Click here for additional data file

Paper: PMC9243239
